Paper: PMC4042299
Gene lists read by software from the paper's tables and supplementary files (Rummagene). Names were converted to human gene symbols, whatever the organism studied; row order is not kept.

Column: bcj201429a.nxml--Classification
Caption: patient samples with newly diagnosed MM, although the reported methylation frequency is extremely variable (**Table 3**)  Tumor suppressor genes whose promoter is found to be hypermethylated in MGUS/MM in two or more studiesINK4AaARFCDKN2BCDKN1CTP73DAPKBNIP3SFRP1SFRP4SFRP5VHLCDH1MGMTERRARBRASSF1SOCS-1SHP1
Genes (18): SIRT7, SIRT6, SIRT1, HDAC4, HDAC3, SIRT3, HDAC9, HDAC6, HDAC10, HDAC1, HDAC2, SIRT4, HDAC8, HDAC7, HDAC11, SIRT5, SIRT2, HDAC5

Column: bcj201429a.nxml--Gene
Genes (15): SFRP5, DAPK1, SOCS1, SFRP1, BNIP3, CDKN2B, TP73, RARB, VHL, CDKN1C, CDH1, RASSF1, CDKN2A, MGMT, SFRP4
